Paper: PMC13627830
Gene lists read by software from the paper's tables and supplementary files (Rummagene). Names were converted to human gene symbols, whatever the organism studied; row order is not kept.

Column: v1.xml-Table_2-CLDN_region; sfag237_supplemental_file.xlsx-S7-Imputed_Genotype-Unnamed_3
Genes (7): CLDN2, CLDN18, CLDN11, CLDN10, CLDN14, CLDN23, CLDN19

Column: sfag237_supplemental_file.xlsx-S3A-Gene_Coordinates-Unnamed_5
Genes (24): CLDN9, CLDN14, CLDN20, CLDN23, CLDN8, CLDN15, CLDN34, CLDN16, CLDN2, CLDN18, CLDN19, CLDN12, CLDN22, CLDN5, CLDN24, CLDN25, CLDN6, CLDN7, CLDN4, CLDN1, CLDN17, CLDN11, CLDN3, CLDN10

Column: sfag237_supplemental_file.xlsx-S3B-Gene_Coords_flank100kb-Unnamed_3
Genes (14): CLDN5, CLDN25, CLDN12, CLDN20, CLDN11, CLDN19, CLDN10, CLDN34, CLDN2, CLDN23, CLDN15, CLDN7, CLDN18, CLDN14

Column: sfag237_supplemental_file.xlsx-S6-Exome-Unnamed_5
Genes (23): CLDN10, CLDN17, CLDN2, CLDN12, CLDN16, CLDN34, CLDN5, CLDN7, CLDN20, CLDN9, CLDN14, CLDN1, CLDN24, CLDN11, CLDN19, CLDN23, CLDN8, CLDN6, CLDN15, CLDN18, CLDN22, CLDN3, CLDN4
